Paper: PMC12415965
Gene lists read by software from the paper's tables and supplementary files (Rummagene). Names were converted to human gene symbols, whatever the organism studied; row order is not kept.

Column: djaf181_supplementary_data.pdf-0-ANKRD26
Genes (22): CEBPA, EED, BRCC3, ASXL2, BRCA1, DNMT3A, CUX1, BCOR, ASXL1, BRCA2, CSF1R, CHEK2, CTCF, CBL, ACKR1, ATM, BRAF, CTC1, CREBBP, CSF3R, CBLB, CCDC157

Column: djaf181_supplementary_data.pdf-0-EP300
Genes (21): GNB1, GNAS, FBXO11, HERC2, IKZF1, IKZF2, GNA13, GATA3, ETNK1, FBXW7, JAK1, JAK2, EZH2, FLT3, IDH1, ETV6, IRAK1BP1, GATA2, GATA1, IDH2, FMNL3

Column: djaf181_supplementary_data.pdf-0-JAK3
Genes (20): MPL, MFSD11, KMT2B, PAX5, NOTCH2, NPM1, KMT2D, NF1, NXF1, MSH6, NR0B2, KIT, LUC7L2, KDM6A, KLLN, KMT2A, NRAS, MYO6, PALB2, KRAS

Column: djaf181_supplementary_data.pdf-0-PCCB
Genes (22): PRPF8, RAD21, PHF6, PDSS2, PTEN, SH2B3, SETDB1, RUNX1, PRPF40B, SF3A1, SLC45A2, SLC24A5, SLC39A3, PTPN11, SMC1A, PPM1D, PHIP, SETBP1, SF1, SF3B1, SETD2, PDS5B

Column: djaf181_supplementary_data.pdf-0-SMC3
Genes (15): ZBTB33, TET2, WT1, VPS33B, ZRSR2, STAT3, TP53, SUZ12, YLPM1, SRCAP, STAG2, U2AF2, STAG1, U2AF1, ZNF318
